Paper: PMC13647278
Gene lists read by software from the paper's tables and supplementary files (Rummagene). Names were converted to human gene symbols, whatever the organism studied; row order is not kept.

Column: v1.xml-Table_6-Gene
Genes (23): TOR1AIP2, SAYSD1, KDM1B, LTAP1, ZNF692, OSGIN2, KIF14, COPS7A, GPBP1, TOP2B, CTC1, KIF20B, POLR3C, CPSF2, ACADM, RNF185, DONSON, WNK1, MRFAP1, USP9X, PSMG1, UBQLN1, MELK
